Paper: PMC12841266
Gene lists read by software from the paper's tables and supplementary files (Rummagene). Names were converted to human gene symbols, whatever the organism studied; row order is not kept.

Column: genes-17-00059.nxml-Table_1-Gene
Genes (5): HERC2 IRF4 OCA2 SLC45A2 TYR

Column: genes-17-00059.nxml-Table_2-Gene
Genes (11): HERC2 IRF4 KITLG MC1R OCA2 PIGU SLC24A4 SLC45A2 TUBB3 TYR TYRP1

Column: genes-17-00059.nxml-Table_3-Gene
Genes (17): ANKRD11 ASIP BNC2 DEF8 HERC2 IRF4 KITLG MC1R OCA2 PIGU RALY SLC24A4 SLC24A5 SLC45A2 TUBB3 TYR TYRP1
